Paper: PMC12240957
Gene lists read by software from the paper's tables and supplementary files (Rummagene). Names were converted to human gene symbols, whatever the organism studied; row order is not kept.

Column: fcvm-12-1611449.nxml-Table_1-Abbreviation
Genes (7): ACSL4 GPX4 HMGB1 PRDX3 SLC7A11 SLC7A5 TFRC

Column: fcvm-12-1611449.nxml-Table_2-Abbreviation
Genes (9): ATOX1 DLAT DLST FDX1 GLS LIAS MTF1 PDP1 SLC31A1
